Paper: PMC5845644
Gene lists read by software from the paper's tables and supplementary files (Rummagene). Names were converted to human gene symbols, whatever the organism studied; row order is not kept.

Column: fmicb-09-00420.nxml--Spot_ID
Caption: identified proteins were Chaperone (gi|389744937), FAD binding domain containing protein (gi|347838696), Sulfate anion transporter (gi|47190032**5**)  Functions of differentially expressed proteins from virulent (FOL-8) and less virulent (FOL-20) isolates of F. oxysporum f.sp. lycopersiciF1F2F3F4F5F6F7F8F9F10
Genes (8): ATP5PF, F10, F2, F3, F5, F7, F8, F9
